Paper: PMC7326002
Source: Rummagene, which extracts columns of genes from supplementary tables. Genes are given as human symbols even where the study used another organism, and not in the table's order.

Column: fbioe-08-00601.nxml--Gene
Caption: DMP1 a marker of differentiation to osteocyte phenotype. Rpl13A was used as reference gene (**Table 1**)  List of primers employed for qRT-PCR, including sequences (5′–3′) and annealing temperatures (Tm)BSPOPNRANKLOPGOCNDMP1ALPRpl13A
Genes (6): BGLAP DMP1 TNFRSF11B SPP1 TNFSF11 IBSP
